Source: Rummagene, which extracts columns of genes from supplementary tables. Genes are given as human symbols even where the study used another organism, and not in the table's order.

Genes (1551): SENP7 AQP9 GOLPH3 RNF14 PMPCA PTAR1 TFIP11 THOC6 ZFX COL6A2 MKLN1 ZNF621 RNF111 THY1 ITCH RRP7A SLC25A24 AGK SAMD9 RPRD1A IKZF3 CCT7 MGAT5 TM6SF1 TMBIM4 USP34 C2CD5 KMT2D AGO4 AKAP11 USP5 CSGALNACT2 IDH3G JAKMIP1 NOC4L GPANK1 CKLF-CMTM1 TAPBPL ZNF577 OSGIN2 RMND5A LEMD3 NOP2 ZC3H7A TMEM164 BACH2 PALS1 PIAS1 ERO1B RPUSD2 ZNF75D AP4E1 DAAM1 SAP30L SF3B3 KLHL9 ERBB3 USP37 FOXJ3 RASA2 RPUSD3 MYLIP ANGEL2 ARHGDIB SNRNP35 RFXANK FDXR MAFG CDV3 TRAPPC6B MRPS9 ACBD6 HDGFL2 USP22 PCF11 BLTP3B CDC40 FBXW8 SERAC1 RIF1 UBXN2A ACSS1 IRS2 HEATR5A GPATCH4 APOE ZNF699 IFNGR1 ARFGEF1 RASSF7 REL PLA2G4A UBR1 TRAK1 SOS2 ZBTB11 UIMC1 RAB6A UBA6 CFLAR RNASEL RBM47 SRSF11 XRN1 MCU KIF13B PTTG1IP PUF60 AVL9 RBMS1 PRF1 RHOQ PRUNE1 DTNBP1 B3GALNT2 RNF2 GALM TTC39B FNBP1L ZNF12 SYMPK URM1 CCNT1 ZNF552 EIF5 DDI2 DCPS GZMB ZNF281 SEC31A TBCD ATP11C POLR2I TANK CEP131 ROCK1 SIRT6 SRP68 CBL SON GOLGA3 NUDC PRR29 NCOA4 PICALM SF3B1 HMBOX1 NHP2 OSGEP SLCO4C1 ZDHHC7 PSMG3 DRG2 HYI SSH2 BTBD7 AP4M1 TAOK1 ZNF28 RANGRF MCM7 TBL1X DIP2A TUT7 JMJD1C FTSJ3 TET3 FBXO38 NKTR CDK5R1 FAM120C STXBP5 PSMC4 NR1D2 DVL2 ZNF668 GET3 CCDC127 LDOC1 PIK3CG KLF6 CNST STK4 PPP1R3B DPM2 MGMT YEATS2 REST PTK7 TGFBR1 OGA ZFP30 ZNF333 CTSW FEM1C DIP2B EML2 ERG28 SEC22B CDC50A TRAPPC8 ZNF217 PGM2 GALC LENG1 ATP11A ASB7 PPP1R15B ARHGAP18 UHRF2 ARID4A IDH3B RLIM TWF1 ASAP1 DCXR BOP1 NRBP1 ALYREF SAMM50 ZNF655 DOLPP1 PLEKHA2 MRPL14 TMEM260 DENND6A ABI3 CHST12 DOCK11 SLC38A1 SLC30A6 AGTPBP1 BNIP2 KATNBL1 FYB1 SHMT2 EVI5 RNF7 HSPA13 CDC42 STK35 USPL1 RICTOR SIRPG VPS36 HSD17B10 FBXL20 ANKRD26 RNF13 IGF2BP3 DDX41 RCBTB2 CDH26 NDUFA10 MAPK12 ZMYM2 RALGPS1 PKN2 PARP8 SARAF DMXL1 ZNF579 KPNA4 CLK1 MAGED2 XYLT1 BOD1L1 PDPR STK26 STAG1 PDZD8 KCTD12 TARBP1 SLC71A2 ANKIB1 EMP3 ATF5 SNAP23 SLC16A11 PDE3B GDAP2 APPL2 TRAF3IP2 POLR1G TRIM22 CLASP1 DNAAF8 PSMB2 PRKAR1A STX5 COG1 TXN2 PAPOLG RBSN AAR2 SNRPA MRPS25 CLP1 SKAP1 LTN1 F12 TECPR2 CIAO3 AATF MTM1 KARS1 AGFG2 RABGAP1L SLC35H1 FAIM2 ARNT RPN2 AKR1B1 RCOR3 FOXN3 MON2 PAN3 VARS1 ANKRD44 PSENEN ENAM CCDC18 KCTD20 ANKRD49 ASPH SLC3A2 C6orf62 AZIN1 GNL1 CDC37 CEPT1 WWC2 RRP9 ZHX3 CCR2 UTP14C RELB VPS35L INO80C ABCB8 AAMP RABGGTA MAGED1 CHPF ZC3HAV1 TAF1 ZNF841 PANK3 GALNT1 RING1 POLD2 FBXL6 CIP2A SMG1 SEC61A1 ZNF24 ROCK2 KIT ZNF557 ZNF148 NIBAN1 PPM1H G6PC3 ALG1 PDK4 GPS1 AKR1A1 FUS PCMTD2 MAD2L2 CHCHD10 TRMT1 MARCHF6 RESF1 LAS1L PORCN ZNF606 ZNF33A ERI3 SPIN1 ALDOC AP1S2 COASY ZNF236 FAM111A PNPO KDM8 CLYBL MOSPD2 TIGD7 DHX37 CYP27A1 CPEB4 NCDN MAPK8 SMYD4 ZEB1 TTC13 CDK5RAP3 MIER1 GSTM2 AAAS NSUN5 NFAT5 SCRN2 ATRX ACAP1 EFR3A DMAP1 P4HA1 ATM SAMD8 RAB22A GIT1 ADAM17 MANEA REEP5 ST7L FAM8A1 ALCAM TBL1XR1 GPR65 ALG13 RYK MRPL54 FAM91A1 UBOX5 RAD21 SLC26A2 ARID5B DSTYK SCAMP3 SSRP1 OSBPL7 TGFA C8orf33 TMEM154 THEM5 MYO1E OSTM1 SBF2 CTSF SEC13 TAB2 DIS3L2 KAT2B ZNF81 GHDC WDR26 ATG101 RALGAPA2 ZC3H6 TMED7-TICAM2 IFNLR1 DPAGT1 LCOR GCDH BLTP1 PLCL2 POLR3H JMJD8 HIF1A WASL SBNO1 ATP2B1 DYRK1A ZBP1 LAIR1 CDK5 DYNLL2 IVNS1ABP WDR20 KPNA1 GTF2E1 DDX49 ECM1 ATP2C1 ACSL4 SAP30BP IPO13 CAD NKG7 RNF169 TNFSF8 RC3H2 IREB2 GNPAT IPO8 USP1 WSB1 GSAP RIT1 BAG5 CDS2 PNKD HGH1 FLI1 CEP350 TRIP10 FNDC3A TIMM44 CACUL1 MED13 HACD4 PRKAB2 ZBED4 PGM2L1 MAML1 RFFL CTNNBL1 PIK3AP1 FAM234A MANBA LATS1 LYRM7 STK17B STX3 SAMD9L PPFIA1 SPAG9 PUS10 RCOR1 ADNP2 KIF3A SETD7 ST8SIA4 UNC45A ALG3 EMB CNTROB USP45 MAPK14 PIKFYVE ZNF169 PCGF5 EXOC6 SIL1 ERN1 SLC37A3 VPS13B HIGD2A GPAT3 LMBRD1 ZNF200 IDO2 BRWD1 ACAP2 ZNF589 CHP1 STARD10 NAGA TNKS2 SLCO2B1 RRAS DCLRE1C ARID4B KLHL12 TBC1D8 HBS1L NUDT1 IL2RB GMPPA LIN52 CPQ COMMD4 RP2 TUBA1A GRWD1 DDX6 CLSTN3 PIK3R1 PPP3CA DENND5A FEM1B RUSF1 ZEB2 ADD3 USP15 MBNL2 MRPS5 ARID2 MCTP2 SF3B4 ELF2 SMARCA5 TMEM147 ETHE1 SLC37A4 DCP1B BTBD3 BMAL1 CREB5 CASP8AP2 ZBTB34 CENPT MPND MAP3K2 DIRAS2 FCHO2 DDX39A GABPB1 DCAF16 ERGIC3 TMEM9 ABHD14B OTULIN ZNF551 QSER1 NIPBL PRR5L ULBP3 EDEM1 IKBIP BDP1 DDX5 ERBIN RSBN1L ABCA1 PHGDH BICRAL SNRPB MTX1 FCAR EXOC8 PJA2 C9orf152 PPM1E CCDC93 MGME1 PCSK7 PHLPP2 EPC2 RAPGEF2 NR2C2 SUCO MADD SLC25A51 ZDHHC17 RNF170 CYBRD1 MAML2 SLC12A6 CIMAP3 C2orf68 TUFM KDM1B CTSS INTS5 OGFRL1 HECTD4 BPTF ADAM9 FMR1 SARS1 MTMR6 TET2 SLC25A27 KIF17 NR3C1 QTRT1 SPTAN1 TRIM3 SLC38A5 NELFE ALKBH6 STRN3 YTHDF3 BRCA1 DNAJC18 ZNF471 MAP3K7 SLC36A4 ACTR3 PRXL2C CCP110 POLK TM7SF3 SLC35A5 NOC2L LYNX1-SLURP2 ZNF614 ADI1 ZRANB1 SLAIN2 ELF1 UBR3 SNRNP48 PLXNC1 ARK2N EHMT2 ZDHHC20 TRIP11 GNA13 ITPA WAPL ELOVL5 ZFC3H1 HLA-F PIGT LBR VPS4B KLHL28 ZNF37A ZMYM5 SNX27 FSD1 CRELD1 PBRM1 MGAT4A STEAP4 CUL3 PSMC3 ACTN3 TBCB SC5D TRIM28 XRCC1 PCNX4 RAB12 CENPB MLF2 TLR1 PYROXD1 MFSD1 DTNB ACO1 WDR6 PTPRJ RNF144B TBX21 HIVEP1 PREPL SDCCAG8 ZNF613 GATAD1 LPP SMCHD1 EIF4G2 SLC27A5 CLK4 FAM217B ELL2 PDCD11 BRCC3 NOB1 TNFAIP6 STX4 CIPC PNRC2 DOCK5 PCOLCE APC PHF2 VPS13D SMURF2 UBE2H RRM2B PCED1B XPR1 DNAJB4 TIA1 WTAP CELF1 ZC3H13 CHSY1 MRPL3 PRDM10 RAD9A SIRT1 TNPO1 GAB3 UHMK1 TOR1AIP2 NR2C1 AZI2 KHDC4 ZNF33B LHPP KAT8 KIF22 STK38L TBK1 PLSCR3 TMF1 FAM135A STIM2 FBL WDR25 TRIM24 ELAC2 MEGF9 CASP3 CAMKK2 SGMS1 DCAF4 DHCR7 NUP58 NECAP1 TRPV2 HELQ RHBDD2 WDR74 ZFAND2B KCNE3 PELI1 VEZF1 TRPT1 SMYD5 ZFY CERT1 ACP3 EEFSEC CHD9 GPRIN3 PRDM2 PDE8A HECTD1 PHF20L1 WDR54 MTF1 AKAP13 GPD2 PHTF1 CSNK1A1 CASP8 ACBD5 PPT1 PPP2R1A CXCL8 ZNF273 ABRAXAS1 SIGMAR1 ZNF559 ACTMAP TRIO ZYG11B MEX3C GPS2 AKAP10 CLPB NPTN DUSP18 LAMP2 AP2S1 OXR1 ATXN1 PGAP3 MORC2 TAB1 ATIC TMEM33 CLSTN1 ARRDC4 PHACTR4 SHCBP1 FBXO28 ZMYND12 PHIP MTMR1 BCAT2 RORA CEP20 PHACTR2 MAP3K1 RFX3 GALNT11 EMILIN1 VRK2 STRN ZNF292 ATXN1L SPDL1 PPP4R1 CCNT2 MFN1 IRAK4 ACAD9 MFSD8 SAMTOR PSMD3 YOD1 WAC CARD6 RIC1 TNKS LNX2 ZSWIM6 ASXL2 IRAK3 BCS1L DCUN1D3 SNRPN PEX13 EIF3B ADNP LHFPL2 HECA ABHD3 MAP3K6 AGO3 GTF3C5 SGTB APH1B PTPN7 DMXL2 ATP8B4 PTPN12 ZFYVE16 INTS6 IDH1 B3GALNT1 FARSA DCP2 CMTM1 RRP1 MCM5 MTDH LYPLAL1 MSL1 ATP13A3 SHOC2 UBR5 AARS1 CYRIB KBTBD8 KMT2E IFNAR1 ZNF440 KLHL42 CREB3 PPP2R5A RASA3 ZNF518A NDUFB10 RUNX3 CXorf38 DHRS1 ZNF354A AP5M1 USP24 IL1R1 KIF1B TCOF1 RAD23A ANKRD13C SGF29 BAX TAB3 IPMK NKAPD1 BACH1 ATP11B ZBTB44 PELP1 EVI2B FOXO3 NELFCD AMPD3 H4C15 PUM1 SNX13 KBTBD7 NUFIP2 TMEM87A PRMT5 HS2ST1 UGGT1 TMEM185B SPOPL GCLM TLR6 IMMT PDCL TRIM33 CCL5 PINX1 ZBTB49 CCPG1 KCTD18 CMA1 WIPI1 IL33R ZNF43 SEL1L SCAF11 ACSF2 KLHL8 OGT QKI AFF1 INTS11 EIF2AK3 FAH TCEANC2 FAM50A BROX ZBTB41 IMPDH2 GPCPD1 GALNT3 DCTN4 LRRK2 GAR1 TMEM38B KAT6A PSMD2 NT5C2 POLDIP2 TFPT ANXA6 NF1 HP1BP3 MAGT1 LRRFIP1 CLIP1 FIBP ZBTB40 SCYL3 SAE1 ZNF107 ARL8B CHD7 SDE2 CUL4B ZNF451 DPYSL4 ZNF506 RTKN2 NBAS STAG2 GUCY2C SLC10A3 CLHC1 TCP11L1 TMEM65 MPZL2 CENPE RNF25 DOCK4 ZNF641 NPRL2 HK2 NUBP1 ISYNA1 ZNF703 MCRS1 ATXN7 ITPRID2 WDR44 ACER3 CEP19 ELK3 SLC6A6 ATAD2B ARFIP2 MDM4 RECQL5 NEK7 SECISBP2L CEP85L CALR CDK5RAP2 ATOSA AMT TRIM52 NIPSNAP1 ACTR2 SNRK MRS2 ARL6IP4 COPS6 ACADM PSPC1 SKIL SF3B2 FAM120AOS SYNJ1 USP44 MAP4K1 TBC1D14 SMARCB1 DNPEP TARS2 SOCS5 NDUFS8 ZNF836 SETX N4BP2L1 WDFY3 YY1 ZNF397 EPS15 C5orf22 EIF2B4 DBT PRPF40B HMGCR SMARCAL1 FASTK EXOC7 MARCHF7 UBE4A ATRIP AHCTF1 ZNF106 HINFP UTY TP53 DAPP1 ZMYM1 MYSM1 TRIM23 YIF1A HDAC10 UBXN7 PARVB DRAM1 AKTIP NCOA2 TAF6 DDX24 LPGAT1 WDR5B ZNF585A TRUB2 CPED1 PXK UGCG SNAP47 PLCL1 LMLN CEP170 RTN4 RBM19 ZNF160 COMT HELZ ZNF784 ITPKC EIF4EBP2 SWT1 PAPOLA LARP4 ESYT1 TYW5 ZNF777 WDSUB1 COG3 KLHL2 MSL2 GFUS BMP2K SLC4A7 PPP1R12B CCDC125 FBXL17 MAN1A2 DYNC1LI2 UGDH ACO2 PTPRC ARHGAP42 OLR1 LIN9 ZCCHC8 SOAT1 FNDC3B ARIH1 LY96 NAXE USP46 NDFIP2 IL18R1 EXOSC10 PIK3CB RAB8B PPP2R5E VARS2 COG7 APAF1 PCYT2 PLVAP LNPEP SRSF10 SGMS2 CCL19 SEC24B RNF181 CD58 SESN3 VPS11 LONRF1 CCNG2 AP1G2 CDK19 TSC22D2 MCTP1 ZFR BRD10 BAZ2B SSH1 ZNF507 RUNX2 EFNB1 TRAPPC11 ASH1L SDR39U1 CDC14A ZC2HC1A MBTD1 SLA SERINC1 ZNF83 MRNIP HECTD3 RAB18 SENP2 TRAF2 AKR7A2 PPP1R12A NAPG GTPBP8 UBR2 TACC1 SCARB2 MGA SP1 SORBS3 UBA7 SLK TSEN54 EGLN1 CLPP LCK RIBC1 GOT2 SH3GLB2 FBXO11 PRR14L UROD DPP3 CALML6 HAS3 UCP2 KCNJ2 NCR3 RLF RRAGD MRPS2 PEPD NUP93 E2F3 CLCN4 ERCC6 LAG3 QTMAN PPM1G NUCLEOLIN CSTPP1 JAZF1 HDAC6 CYC1 RNF141 TM9SF4 DDX56 CREBRF CD3E CX3CR1 CFAP97 RASAL3 WDR46 SEC23A ARRDC3 SPAG1 BRAF CDKN2AIP CA11 POFUT4 TMPRSS13 DNAJC4 RSPRY1 RNF19A CCAR2 MED28 GPR180 POLI EDEM3 DHCR24 TXNRD1 RNF145 UTP4 RANBP9 POLRMT SH2D3A KIN BRD9 LSM4 ARL2 SKAP2 RC3H1 SAMSN1 LONRF3 ROM1 BCAT1 BTBD8 VCPIP1 RCC1L GALNT7 CNOT8 RASSF3 PDS5B MAP3K5 FANCD2 TOMM40 DHPS DDRGK1 PCDH1 NAMPT MAP7D3 CD4 C12orf43 SLC25A37 RB1CC1 MDN1 ATL3 BAZ1A FNIP2 SLC22A15 CLEC4A RBM33 ENG SLMAP XIAP CPD ITSN2 MED23 HELB ZNF224 PHC3 TLR8 HINT3 CNOT12 PHACTR1 RO60 CNOT6 FAR1 ZBTB9 SLC2A4RG SLC44A2 PREP LRRC20 SLC23A2 UBXN2B TMEM71 CRLF3 RELCH CNR2 HACD2 USP8 BTN3A1 WWP1 TUBB ZBTB18 UBE2D3 TBC1D23 MRPL37 ATP7A TMEM192 THAP4 HERC4 PRMT1 TP53INP1 ABCF3 IDH2 JARID2 TTI1 SIAH1 GSS NOP56 CD99L2 OSBPL11 INTS9 FTSJ1 TBC1D10B NAA16 CAPZA1 VEGFA PTGER4 TXNDC16 MRM3 GTF3C3 ACVR2A LIN54 ZNF182 DDX27 URGCP SP3 GPR137B PSMC5 SLC16A6 UBE3A DUS1L PRPF19 ANKDD1B MTA2 SLC35F5 KANSL1L ATF6 HS3ST3B1 ST3GAL6 APBB1 KMT2C SH2D2A NR1H3 CD226 BUD23 LOC728743 RBL2 RBFA IQGAP2 FGD4 IL12RB1 KDM6A PRPF6 COQ4 KIF13A TMEM170B DCTN3 SPAST SETD5 AAK1 ZZEF1 HYCC2 ECHS1 ITGB7 ACTR3B TMEM139 PPIB AIFM1 SKIC3 NABP1 NSDHL FGL2 CFL1 MDH2 RELL1 CCNL1 DLG1 ZNF322 NDUFAF3 CCDC126 DNAJC11 RUVBL2 ABCF1 TECR CD46 RANBP1 TGFBR2 BEND6 MAPK1 UBASH3A FPGS PSME4 NIN GXYLT1 CEP120 TSC1 GNAQ RUVBL1 ZNF816 FIZ1 LYST PRIMPOL TUBG1 DAW1 ZSCAN12 ZFP37 SCYL2 DDX17 CDPF1 SLC30A7 CSRP1 ATG2B TNFSF13B CLEC12A EPC1 SV2A TMEM229B SLC25A40 ALDH4A1 SMAD4 CMTM6 CYB5R3 ABCC5 MAP4K3 RBM12B CDK4 KDM7A RBM46 RNF24 HIRIP3 TTBK2 SPTY2D1 ZNF770 WDR37 JAK2 TOR1AIP1 ANKRD13A MYG1 ZMYND8 CHMP2B SMG9 CARS2 ACD PIGX MTMR10 YPEL2 SGPL1 PQBP1 MYH3 TRAPPC1 CCDC186 SERPINB6 RUSC1 ATP6V1F TLR4 SIT1 USF3 USP11 FBXW7 PSMA5 HYCC1 MORC3 CEP135 PAG1 ODAD3 GEMIN8 TRAP1 GNPTAB DDX3X XRCC6 BTF3L4 TXNRD2 TMPO CTNNB1 GZF1 CHD1 APEX2 PIBF1 CCDC9 SMNDC1
Column: ppat.1009278.s002.xlsx-ExtDataTable2_dde-Ensembl_HS_ID
Caption: **S2 Table**  DDE genes.Data set includes all DDE genes, defined as the difference in DE gene expression across protection groups for 68–1 oral and subQ cohort RMs vaccinated with RhCMV/SIV, with unadjusted and adjusted p-values.(XLSX)  Click here for additional data file

Genes (1554): ATG2B ZC3H6 LENG1 DOCK5 APOE BMP2K PAN3 CDS2 PSME4 NDUFB10 ZMYND12 TRAPPC6B HECA ATXN1L RUVBL1 SF3B2 PIKFYVE ZFYVE16 WWP1 ASH1L TLR4 FNDC3A NCOA2 PINX1 FAM8A1 SARAF TTI1 TM9SF4 ARFIP2 ITPRID2 USP46 XIAP SAMD9L HACD4 VARS2 BCAT1 RCOR3 SLC25A51 RO60 CDV3 RASSF7 CD99L2 FBXO11 SCRN2 SP1 RFXANK PTPN12 FBXO28 FOXN3 CACUL1 ACP3 TRPT1 BROX CNST ZC3HAV1 CSNK1A1 SLC25A37 GTPBP8 DNAJC11 CAPZA1 FGL2 DAPP1 PALS1 JAKMIP1 GPAT3 CARS2 PPIB MTMR6 KAT2B TECPR2 CEP350 TBC1D14 TXNRD1 SLC16A11 DDX6 RMND5A ZNF224 RRAGD ESYT1 RHBDD2 TUBA1A ADAM9 EXOC6 UBE2D3 BMAL1 IL1R1 AQP9 ZNF777 CREB5 TUBB TCOF1 SENP2 VPS4B PDE3B ZZEF1 SBF2 GCDH AP4M1 TRAPPC8 IPO8 REL ARID4B CDKN2AIP FBXL6 SEC24B ITPKC PPFIA1 ALG1 SETD5 SLC30A6 C5orf22 NELFE CLPP RBMS1 COMT ZNF668 RNF25 TMEM147 RORA MAN1A2 UTP4 LYNX1-SLURP2 TMF1 CTSS FOXO3 PPP2R5E CD58 DDX5 NUP93 ANKRD26 SLCO2B1 TOR1AIP1 KMT2E COG7 NAPG MRM3 KLHL8 MED23 RNF111 MCM5 ZMYND8 RANBP9 CEPT1 STK38L ATF6 GZF1 ELL2 RING1 ZFP37 PRKAR1A ADD3 PSMC5 AAK1 ACADM CEP120 CHCHD10 DHX37 CEP131 CLEC4A ZNF589 KDM7A ZNF552 HINT3 UGCG FASTK CTSW ZNF354A ROCK1 CERT1 ADAM17 RUSF1 TXN2 TLR1 SLC16A6 ACD HK2 DPAGT1 GAB3 TRAPPC11 SLA CLYBL QKI INTS9 WAPL RHOQ TGFBR1 GSAP KLHL2 AIFM1 PLCL2 CTNNBL1 OSBPL7 SRSF10 KAT8 SMNDC1 KPNA1 SYMPK TMEM71 SGPL1 F12 MARCHF7 CDPF1 CCT7 PCDH1 NPTN RUSC1 ZBTB18 USP44 LONRF3 CCDC186 TFIP11 C8orf33 TOMM40 NCR3 MBNL2 HDGFL2 ABCC5 PREP PRPF6 PSMD3 CCDC125 STEAP4 CHD7 YPEL2 CIAO3 BEND6 RUNX2 ATP7A GPANK1 FAM91A1 VPS13D INTS5 KBTBD8 MAPK8 FNBP1L CYBRD1 BAZ1A TRIM22 IPMK WASL YTHDF3 CCNT1 EVI2B GPCPD1 ZC3H7A YIF1A PIK3R1 GPD2 QTRT1 ZNF699 E2F3 TMEM87A STARD10 AAMP SCARB2 CLSTN3 THEM5 MPZL2 ZEB1 ZNF182 BACH1 CCL19 MDN1 ATF5 DMAP1 KDM1B SSH2 RC3H1 IREB2 ULBP3 BTBD7 POLK SLC35F5 SMARCAL1 GNPTAB MARCHF6 ZNF613 TIGD7 ZNF81 ACSL4 ERBIN FNDC3B ATIC KIN CDK19 MON2 SLMAP PNKD KIF13B PHC3 PIAS1 TMEM170B ZNF641 FBXW8 SSRP1 WDR54 MADD MCTP2 PRR29 MORC2 PPP1R12A PRF1 SON SGMS2 SHCBP1 BNIP2 MAD2L2 YEATS2 NEK7 PGM2L1 SCAMP3 FAM120C RANGRF SKAP2 QSER1 CCDC126 FIBP HERC4 USP22 IKBIP TNKS SEC13 ELF2 ZNF43 SNRNP48 ZNF75D DMXL1 ALG3 CLHC1 DCP1B CDK4 SC5D WWC2 TUFM ARFGEF1 REST EPC2 CHPF PIK3CB ACVR2A CENPE ASB7 WDSUB1 RPRD1A TRIO CEP85L TRIM24 ARID4A HECTD3 KATNBL1 IDH3B CAD ZNF579 POFUT4 CBL SBNO1 TRUB2 FYB1 TMEM185B MYSM1 LBR SKIC3 EFR3A WDR20 PORCN MT-CO1 ZNF471 PARVB YY1 USP34 SF3B4 ZNF559 PRIMPOL IKZF3 MCM7 ABRAXAS1 HIF1A ABCA1 SESN3 KIF3A ZNF621 PCGF5 NIPSNAP1 CDC14A MDM4 FAH OTULIN KCNE3 WDFY3 DDX17 GHDC RNF145 MFSD1 STAG1 DBT MORC3 C12orf43 TMEM154 USP5 NUCLEOLIN PPP3CA PPP2R5A ST7L SOCS5 HS2ST1 GALC NIN DDX39A RTKN2 MYLIP RTN4 IDH3G VCPIP1 ZNF28 ERGIC3 ATL3 SF3B3 ARL6IP4 COMMD4 ACAD9 ZNF236 ALCAM EHMT2 ATXN1 VPS36 FBXL17 TNFSF8 TRIM23 ZNF451 SCAF11 ZNF551 ISYNA1 NDUFS8 RALGPS1 ARID2 TCEANC2 OSGIN2 SPAG9 MFN1 PLXNC1 NF1 VARS1 UTY TAB2 ERBB3 SLC35H1 SH2D2A LMBRD1 CASP8AP2 ZFC3H1 NKTR C2orf68 ADNP2 RBM12B ZNF703 TARBP1 PSMG3 NAXE LMLN TTC39B FGD4 NR1H3 STIM2 SIT1 AZI2 TRIM28 KIT GCLM BTF3L4 PDPR GTF3C3 EDEM3 ACTR3 JMJD8 UBR1 THAP4 RNASEL RELB TTBK2 N4BP2L1 RRAS SLK SGMS1 WDR46 CDK5RAP3 UHRF2 CSTPP1 MTM1 ITCH MOSPD2 CX3CR1 POLRMT ZRANB1 GAR1 SENP7 DIP2B ACTMAP NOC2L PPT1 LDOC1 CPD PSMD2 KANSL1L NSDHL IDH2 TSC22D2 ANGEL2 TXNRD2 FBL ATAD2B GFUS LPGAT1 MED13 PGAP3 PCSK7 CDC50A PBRM1 BTBD3 KARS1 IL33R WDR26 CDC40 FEM1C IDH1 CD46 TUBG1 TRIM33 ZBTB41 PAPOLG UBR5 ZNF816 DDRGK1 TWF1 OGT RSBN1L CDK5R1 EDEM1 NOP56 SLC4A7 ZNF273 SLC38A5 HYCC1 DCAF4 SDR39U1 CDC42 CXCL8 TBCB PRMT5 APC NOB1 HELB VEGFA LYRM7 GATAD1 ZNF107 RPN2 TET2 SLC10A3 ZFAND2B SLC27A5 ENAM TMEM65 TMPO NAMPT PPM1G LIN9 DTNB MPND POLR2I ZNF836 PEX13 BAX SEL1L ANKRD49 ITGB7 COL6A2 NR2C1 CUL4B PMPCA EMILIN1 ARL2 C9orf152 PRR14L SNRPA CKLF-CMTM1 SAMD9 ALDOC DNAAF8 ANKRD44 ATP11B UGDH MAP3K5 PAG1 ADNP EXOSC10 TAOK1 FAIM2 NUDT1 PDCD11 BUD23 ZNF655 SMURF2 UBA7 COG3 DCP2 SRSF11 TECR TMPRSS13 NABP1 ADI1 TNKS2 CNOT12 HGH1 CDC37 TXNDC16 CENPT DVL2 LAS1L SEC31A PUM1 DCTN4 CIPC USP1 BICRAL AGTPBP1 PIBF1 CELF1 TBL1X FTSJ1 RNF24 SMYD5 CYB5R3 UIMC1 MAGED1 ROM1 LAMP2 CALR SCYL2 SMCHD1 PSMB2 PANK3 CRLF3 DMXL2 KLHL28 GZMB ABCB8 RUVBL2 GET3 ARHGAP18 DHPS CCAR2 HAS3 PRPF19 CNTROB GDAP2 ERI3 HP1BP3 FAM135A RAB6A ELAC2 IVNS1ABP WDR44 SLC38A1 OGA AP1G2 RNF13 B3GALNT1 COG1 PTK7 XRCC6 KDM6A BRWD1 PSMC4 ERO1B EFNB1 CHP1 CLIP1 ABCF1 LNX2 GPR137B ACSS1 MSL2 AP2S1 CFLAR PRXL2C MTMR1 UNC45A UGGT1 IGF2BP3 H4C15 DOCK4 WTAP IFNGR1 MYH3 CEP19 WDR25 NUBP1 SPDL1 CLEC12A PTPN7 SLC25A27 GALNT3 CCNG2 ATRIP SEC23A PYROXD1 SNRK ACAP2 ZNF585A POLR1G DENND6A DDI2 PGM2 ZSCAN12 KCTD18 CCPG1 MAFG ZNF37A BCAT2 SNRPN EXOC7 ARHGAP42 CEP20 TBCD NUDC RAB12 RASA2 CHD9 PRPF40B NCDN CENPB GPR180 ERN1 RCC1L CCDC127 FANCD2 HIVEP1 HIRIP3 USP37 CCDC18 SLC12A6 TMEM139 DUSP18 TBK1 RNF7 MANBA FUS PHGDH OXR1 TMEM260 FAM50A EIF4G2 STX3 DLG1 FDXR EIF2AK3 AZIN1 JAK2 ARID5B MRPL14 AGO4 ALKBH6 ZC2HC1A RELL1 BDP1 STK4 MEX3C SPIN1 MTF1 HMBOX1 OLR1 SSH1 CEP135 THY1 PCED1B IFNLR1 DRG2 LHFPL2 SLC25A40 TMEM38B AHCTF1 MGAT5 C6orf62 ZBTB34 ZMYM5 NFAT5 TSC1 PARP8 ANXA6 SGTB RAB8B PSENEN UBXN2B NDUFAF3 RLIM LIN54 NIPBL RAD21 USP15 TBC1D8 INTS11 MGME1 ITSN2 MGMT ZDHHC20 KLF6 STK26 SLC71A2 DYNC1LI2 TMEM192 ZNF770 PPP2R1A TACC1 TBC1D23 DNAJC18 PRUNE1 POLI SLC2A4RG LYPLAL1 GOLPH3 CHD1 IL12RB1 ZNF333 HYCC2 RAPGEF2 ACBD6 ZNF281 RAB22A EEFSEC SIL1 RCBTB2 NSUN5 SLC6A6 RNF19A PSMC3 BOP1 RP2 ZNF169 BRAF HACD2 DRAM1 LYST DHRS1 ZBTB44 GPRIN3 ZNF606 TBC1D10B ZDHHC7 FMR1 ECM1 GNA13 BAZ2B C2CD5 USPL1 SYNJ1 SIRT1 ANKDD1B PHF20L1 EGLN1 MAP7D3 RRP9 OSTM1 PELI1 PHTF1 TRAPPC1 CALML6 SMARCB1 NT5C2 STRN3 TMEM9 PREPL SAP30BP ZFY LATS1 HINFP MIER1 HDAC10 CCNL1 WSB1 PSPC1 PTPRC PTPRJ KIF13A ZMYM2 RANBP1 SECISBP2L ARIH1 CIMAP3 DOLPP1 RESF1 DAAM1 HSD17B10 RRP1 FBXW7 NKAPD1 MRPS5 TM6SF1 GPS1 UBE3A TIA1 URGCP TNFAIP6 STAG2 AFF1 BAG5 HIGD2A USF3 FNIP2 HBS1L SNX27 CMA1 VRK2 FBXO38 KCTD20 GSS MAP3K1 ERG28 TBX21 AP1S2 FTSJ3 ZEB2 SETD7 KLHL9 STK35 VPS13B SLAIN2 PPP4R1 STX5 PAPOLA EPS15 NELFCD WIPI1 BTBD8 LCK RPUSD3 MAPK14 LAG3 PIGX TP53INP1 TMEM229B SERINC1 GMPPA UBASH3A TUT7 SH2D3A RAD9A TGFA ELK3 LARP4 RIC1 COASY UBR3 FARSA TAB1 FAM217B TIMM44 CCDC93 DPM2 BACH2 TRMT1 FPGS ZFR UROD HECTD1 DSTYK DCLRE1C SPOPL CYP27A1 SEC61A1 GRWD1 ZFX XRCC1 STK17B SLC26A2 TRAP1 CLP1 HELZ NBAS ACO1 PRDM10 SAP30L DHCR7 ENG IRAK3 DNPEP ROCK2 TRAF3IP2 NRBP1 GUCY2C HELQ BRCA1 GALNT1 INO80C ELOVL5 TAF6 CTSF PEPD ASAP1 SNRNP35 SLC44A2 REEP5 AKAP13 RNF169 CCNT2 ZBTB49 DNAJB4 MTMR10 RBM46 SHMT2 MRPL37 SIRPG CNOT8 USP24 IRAK4 TYW5 TLR8 MCU ARHGDIB ATP2C1 TCP11L1 CSRP1 MGAT4A AKR7A2 NCOA4 ARNT GALM SLCO4C1 LIN52 RBL2 CA11 PIGT LEMD3 MAPK12 ZMYM1 MAGED2 EIF4EBP2 RALGAPA2 MCRS1 SGF29 ATP6V1F EVI5 SNX13 BOD1L1 ACTR3B TMED7-TICAM2 ZNF397 ZNF200 ZBED4 IQGAP2 CDK5RAP2 PHACTR1 UCP2 GOT2 ATM MAP3K2 SAMSN1 RC3H2 CDK5 RSPRY1 LTN1 PDK4 ZFP30 MRPS25 HYI CPEB4 SLC23A2 PCMTD2 FCAR RRP7A DPYSL4 LRRC20 TP53 MBTD1 PDZD8 SV2A AGK ZNF24 DCTN3 LNPEP RUNX3 NCOR2 CCL5 TFPT SERPINB6 GTF2E1 GPR65 ATP13A3 IRS2 QTMAN LONRF1 ZCCHC8 PNRC2 ABHD14B UBXN7 CFAP97 PTGER4 TMEM164 G6PC3 PDS5B RIT1 FBXL20 BPTF RNF181 PCYT2 IL18R1 SNRPB LSM4 SLC37A3 BLTP1 RPUSD2 CMTM1 UBR2 SMYD4 STX4 TANK MLF2 DIP2A MAP4K3 GEMIN8 LY96 NECAP1 SDCCAG8 THOC6 BCS1L TSEN54 SP3 SPAG1 ZNF577 GOLGA3 PXK EXOC8 URM1 PRMT1 ATOSA ANKRD13A XPR1 CAMKK2 GIT1 MANEA ZNF12 KMT2D CASP3 ALYREF ZBTB40 CLPB SHOC2 TTC13 KIF22 KBTBD7 SLC30A7 PCOLCE CARD6 NDFIP2 HEATR5A CPQ UBE4A ZNF784 DYRK1A AARS1 IMMT RASAL3 XYLT1 GPS2 AATF MT-CO3 USP11 LCOR WAC SLC3A2 WDR5B ST8SIA4 UBXN2A FEM1B TNPO1 DCAF16 MCTP1 PPP1R3B TBL1XR1 PLVAP DNAJC4 HDAC6 PHIP KLHL12 ATP11C MTDH IDO2 NIBAN1 TMBIM4 COQ4 SARS1 PPM1E PPP1R15B ABCF3 DDX24 DYNLL2 MAP4K1 POLDIP2 LPP SF3B1 P4HA1 BRD10 NOC4L ABI3 AKR1B1 PHACTR4 SORBS3 ASXL2 DIS3L2 ZNF106 SLC25A24 SAMM50 MED28 SAE1 VEZF1 CIP2A MTA2 ARL8B ACSF2 PQBP1 SLC37A4 NKG7 IL2RB TOR1AIP2 HMGCR CCDC9 NR2C2 PUS10 EML2 MKLN1 SNAP23 PLA2G4A SH3GLB2 ARRDC4 SOAT1 PLSCR3 SRP68 BRCC3 KDM8 CCP110 POLD2 RIF1 WDR74 RBFA RABGGTA OGFRL1 FAM120AOS BTN3A1 ACBD5 UTP14C AVL9 PSMA5 GNL1 YOD1 EMB SAMTOR DCXR CD3E NUFIP2 ZNF33B BLTP3B TGFBR2 TAB3 PUF60 PJA2 FAM234A USP45 TMEM33 ANKRD13C TRIP10 RLF MRS2 ZNF518A MAML1 CD226 DOCK11 AP5M1 ZBTB11 BRD9 ACAP1 CLK4 MT-CO2 SEC22B DDX41 GSTM2 KHDC4 ZNF440 ZNF506 RNF2 DDX3X EMP3 HS3ST3B1 DHCR24 SPTY2D1 DAW1 KCNJ2 KIF17 RELCH AAR2 KIF1B SWT1 LHPP GNPAT RCOR1 ZBP1 PLCL1 XRN1 PNPO DDX49 JMJD1C ZSWIM6 IPO13 PIK3AP1 PHACTR2 ATP11A PKN2 AKTIP CHST12 MEGF9 EPC1 GXYLT1 IMPDH2 TRIM3 TRIP11 FAR1 LAIR1 CCR2 GNAQ NPRL2 DDX27 AGO3 TAPBPL RASA3 ACO2 IFNAR1 KCTD12 ERCC6 GPATCH4 NUP58 APH1B TRIM52 UBA6 MFSD8 OSGEP SLC36A4 ZNF83 APPL2 MAGT1 PELP1 DCPS PRKAB2 POLR3H AAAS CRELD1 CYRIB JAZF1 ALG13 PRR5L CTNNB1 NAGA UBE2H MAPK1 GALNT7 ANKIB1 SETX CXorf38 ZNF292 SIRT6 CFL1 FCHO2 CLSTN1 WDR37 MAP3K7 RNF170 CLCN4 CYC1 NAA16 RAB18 ATG101 ATP2B1 NR3C1 NOP2 NDUFA10 KMT2C RB1CC1 ZNF160 RIBC1 CDH26 KPNA4 MAP3K6 ZNF33A ETHE1 TLR6 MDH2 ZNF322 DUS1L RRM2B RBM19 TARS2 ATP8B4 AGFG2 MRPS2 SMG9 VPS35L UHMK1 GALNT11 FIZ1 APBB1 AMPD3 USP8 SMARCA5 ATRX SMAD4 AP4E1 ST3GAL6 HECTD4 PCNX4 RNF141 RASSF3 VPS11 KLHL42 TRAK1 EIF5 FLI1 ELF1 DCUN1D3 SIGMAR1 AKAP11 RECQL5 TM7SF3 RABGAP1L ECHS1 DENND5A STXBP5 LRRK2 GABPB1 DIRAS2 MYO1E ZDHHC17 RICTOR FOXJ3 TAF1 DTNBP1 TRPV2 APEX2 NR1D2 ACTR2 ZC3H13 ZNF614 APAF1 LRRFIP1 ZYG11B PDE8A ARK2N B3GALNT2 MRPL54 TNFSF13B PDCL INTS6 EIF3B CPED1 ODAD3 OSBPL11 HSPA13 MAML2 ZHX3 AMT ACTN3 CMTM6 SOS2 WDR6 CREBRF MRNIP RNF144B PCF11 FAM111A CLK1 PRDM2 PLEKHA2 PHLPP2 MRPS9 CSGALNACT2 ITPA SCYL3 SMG1 NHP2 SLC22A15 SNAP47 SPAST RBSN TET3 STRN COPS6 MTX1 MGA SDE2 RBM47 RNF14 CHMP2B PTTG1IP SUCO PPM1H ALDH4A1 DDX56 CD4 CNR2 CEP170 SLC35A5 MSL1 PTAR1 ZNF841 ARRDC3 AKR1A1 RBM33 CHSY1 CASP8 SERAC1 FSD1 ASPH ZNF217 TRAF2 DPP3 RFX3 ZNF148 SIAH1 RAD23A PICALM ABHD3 ACER3 CUL3 MYG1 KAT6A EIF2B4 ZNF557 AKAP10 RFFL PIK3CG PPP1R12B JARID2 HLA-F RYK PHF2 ZNF507 MRPL3 SAMD8 UBOX5 SPTAN1 SKIL ZBTB9 CNOT6 GTF3C5 SKAP1 CREB3 ATXN7 CLASP1
Column: ppat.1009278.s002.xlsx-ExtDataTable2_dde-HS_SYMBOL_ID

Paper: PMC8284654 (part 1 of 2)
